Source: Rummagene, which extracts columns of genes from supplementary tables. Genes are given as human symbols even where the study used another organism, and not in the table's order.

Genes (20): PDE1A, GUCY1A2, GLUD1, ARG1, GLS, DDAH1, ADCY8, CPS1, KCNMB4, NOS1, GLUL, ASS1, PDE10A, ARG2, PDE9A, PDE3A, PDE2A, PDE5A, ABHD14A-ACY1, ASL
Column: pone.0323778.s003.xlsx-S3_Table-Gene

Paper: PMC12121766
